Paper: PMC10518626
Source: Rummagene, which extracts columns of genes from supplementary tables. Genes are given as human symbols even where the study used another organism, and not in the table's order.

Column: mmc10.xlsx-Sheet1-Unnamed_1
Caption: Table S9. Associations of plasma diabetes-associated proteins with the risk of diabetic complications, related to Figure 3
Genes (49): ABO, ACE, AGER, ANGPTL4, ARG1, ASIP, BDH2, BOC, CTRB2, DDR1, DLK1, ERO1B, GALNT3, GCKR, GSTA1, HHIP, HIBCH, HLA-DRA, HP, HSPA1A, HSPA1B, HYOU1, INHBB, MANBA, MANSC4, MAPK8, MICB, MPPED2, MSRA, MYORG, NCAN, NUCB2, PCSK7, PGM1, PLEKHA1, PTPN9, RAB1A, ROBO2, RTBDN, SF3B4, SHBG, SNUPN, SVEP1, TBCE, THG1L, TIGAR, TNFSF13, TP53, TYRO3

Column: mmc6.xlsx-Sheet1-Unnamed_1
Caption: Table S5. Proteins with high and medium support of colocalization with type 2 diabetes among MR identified proteins, related to Figure 2
Genes (8): ERO1B, GCKR, HHIP, HIBCH, PGM1, SSPN, TBCE, TYRO3

Column: mmc4.xlsx-Sheet1-Unnamed_1
Caption: Table S3. Associations of plasma proteins with the risk of type 2 diabetes in the FinnGen R8 study, related to Figure 2
Genes (1828): A1BG, A2ML1, A4GNT, AARSD1, ABHD14B, ABLIM3, ABO, ACAA1, ACADSB, ACADVL, ACAN, ACAP2, ACAT2, ACE, ACOX1, ACP1, ACP5, ACP6, ACVRL1, ACY1, ACYP2, ADA, ADA2, ADAM15, ADAM22, ADAM23, ADAM8, ADAMTS13, ADAMTS15, ADAMTS16, ADAMTS5, ADAMTS8, ADAMTSL1, ADAMTSL2, ADGRB3, ADGRE2, ADGRE5, ADGRG1, ADH1A, ADH1B, ADH1C, ADH4, ADH5, ADH6, ADH7, ADI1, ADIPOQ, ADM, ADPRS, ADSS1, AFP, AGER, AGR2, AGRN, AGRP, AGT, AGXT, AHCY, AHSG, AIF1, AIF1L, AKR1A1, AKR1B1, AKR1C4, AKR7A2, AKR7A3, AKT3, ALAD, ALCAM, ALDH1A1, ALDH3A1, ALDH3B1, ALDOC, ALKBH3, ALPG, ALPP, AMBP, AMIGO2, AMN, AMY2A, AMY2B, ANG, ANGPT1, ANGPT2, ANGPTL1, ANGPTL2, ANGPTL4, ANGPTL7, ANKRD27, ANKRD54, ANPEP, ANTXR2, ANXA1, ANXA11, ANXA2, ANXA3, ANXA4, ANXA5, ANXA7, AOC1, AOC2, AOC3, AP2A2, APBB1IP, APCS, APEX1, APLP2, APMAP, APOA4, APOA5, APOB, APOBEC3G, APOC1, APOF, APOH, APOL1, APOL3, APOM, APP, APRT, ARB2A, AREG, ARF4, ARFIP1, ARG1, ARHGAP25, ARHGAP45, ARHGEF25, ARL3, ARL4D, ARRB1, ARSA, ARSB, ART4, ASAH2, ASGR1, ASL, ASPH, ASPN, ASRGL1, ATF6B, ATP5IF1, ATRN, ATXN10, ATXN3, AXIN1, AXL, B3GALT6, B3GLCT, B3GNT2, B3GNT8, B4GALT1, B4GALT2, B4GALT6, B4GAT1, BAG1, BAG3, BAIAP2, BANK1, BCAM, BCAN, BCR, BDH2, BDNF, BID, BIN1, BIRC2, BLMH, BLVRA, BLVRB, BMP10, BMP6, BMP7, BOC, BPHL, BPIFA2, BPIFB1, BPNT2, BRSK2, BSG, BST1, BST2, BTC, BTD, BTN2A1, BTN3A2, BTNL9, C1QA, C1QC, C1QTNF1, C1QTNF3, C1QTNF5, C1QTNF9, C1R, C1RL, C1S, C1orf198, C1orf56, C2CD2L, C3, C5, C6, C8G, C9, CA1, CA10, CA11, CA12, CA13, CA14, CA2, CA3, CA4, CA5A, CA6, CA8, CA9, CADM1, CADM3, CALB1, CALCA, CALCB, CALCOCO1, CAMKK1, CAMP, CANT1, CAPG, CAPN2, CARHSP1, CASP10, CASP3, CASP8, CASS4, CAT, CBLN1, CBLN4, CC2D1A, CCDC126, CCDC134, CCDC80, CCL13, CCL14, CCL16, CCL17, CCL18, CCL19, CCL2, CCL20, CCL21, CCL22, CCL23, CCL24, CCL25, CCL26, CCL27, CCL28, CCL3, CCL3L1, CCL5, CCL7, CCL8, CCM2, CCN1, CCN2, CCN3, CCN4, CCNH, CCS, CCT5, CD109, CD14, CD160, CD163, CD164, CD177, CD1C, CD200, CD200R1, CD207, CD209, CD22, CD244, CD248, CD27, CD274, CD276, CD28, CD300A, CD300C, CD300E, CD300LF, CD300LG, CD302, CD33, CD38, CD4, CD40, CD46, CD48, CD5, CD55, CD58, CD59, CD5L, CD6, CD63, CD69, CD7, CD70, CD72, CD74, CD79B, CD83, CD84, CD86, CD8A, CDC27, CDCP1, CDH15, CDH17, CDH2, CDH3, CDH5, CDH6, CDHR1, CDHR2, CDHR5, CDKN1A, CDKN1B, CDNF, CDON, CDSN, CEACAM1, CEACAM5, CEACAM8, CEBPB, CEL, CELA2A, CELA3A, CEP20, CEP43, CERT1, CES1, CES2, CES3, CETN3, CFH, CFHR3, CFHR4, CFHR5, CFI, CFL2, CGREF1, CHAC2, CHAD, CHGA, CHGB, CHI3L1, CHI3L2, CHIT1, CHKB, CHL1, CHMP1A, CHRD, CHRDL2, CHST12, CHST15, CHST4, CHST9, CIAPIN1, CINP, CKAP4, CLC, CLEC10A, CLEC11A, CLEC12A, CLEC1A, CLEC1B, CLEC4A, CLEC4C, CLEC4D, CLEC4G, CLEC5A, CLEC6A, CLEC7A, CLIC5, CLIP2, CLMP, CLN5, CLPS, CLSTN1, CLSTN2, CLUL1, CMPK1, CNDP1, CNP, CNPY3, CNPY4, CNRIP1, CNTFR, CNTN1, CNTN2, CNTN3, CNTN4, CNTN5, CNTNAP2, COCH, COL10A1, COL18A1, COL1A1, COL2A1, COL3A1, COL4A1, COL6A1, COL6A2, COL9A1, COLEC11, COLEC12, COMP, COMT, CPA1, CPA2, CPA4, CPB1, CPB2, CPE, CPLX1, CPM, CPN2, CPNE1, CPOX, CPPED1, CPQ, CPVL, CPXM1, CPZ, CR2, CRACR2A, CRADD, CRAT, CREB3L4, CREG1, CRELD1, CRELD2, CRH, CRHBP, CRIM1, CRIP2, CRIPTO, CRISP2, CRISPLD2, CRKL, CRLF1, CRNN, CROT, CRTAC1, CRTAM, CRYBB1, CRYGD, CRYZ, CSF1, CSF1R, CSF2RB, CSGALNACT2, CSRP1, CST1, CST2, CST3, CST4, CST5, CST6, CST7, CTRB1, CTRB2, CTRC, CTSB, CTSC, CTSD, CTSF, CTSL, CTSO, CTSS, CTSV, CTSZ, CX3CL1, CXADR, CXCL1, CXCL10, CXCL11, CXCL12, CXCL13, CXCL14, CXCL16, CXCL17, CXCL5, CXCL6, CXCL8, CXCL9, CYB5A, CYB5D2, CYB5R2, CYRIB, DAPK2, DAPP1, DARS1, DARS2, DBI, DBNL, DCBLD2, DCLK1, DCTD, DCTPP1, DCXR, DDAH1, DDC, DDR1, DDT, DDX19A, DDX19B, DECR1, DEFA5, DFFA, DKK1, DKK3, DKK4, DKKL1, DLD, DLK1, DLK2, DLL1, DLL4, DNAJB1, DNAJB12, DNAJB14, DNAJB4, DNAJB6, DNAJB9, DNAJC10, DNER, DNMBP, DNPH1, DOK2, DPEP1, DPEP2, DPP10, DPP4, DPP6, DPT, DPY30, DRAXIN, DSC2, DSCAM, DSG2, DSG3, DSG4, DTD1, DTD2, DTX3, DUT, DYNLL2, EBAG9, EBI3, ECH1, ECHS1, ECI1, ECI2, ECM1, EDAR, EDIL3, EFEMP1, EFNA1, EFNA3, EFNA4, EFNB2, EGF, EGFL7, EGFLAM, EGFR, EGLN1, EIF1AD, ELANE, ELMO1, ELOA, EMILIN3, ENAH, ENG, ENGASE, ENO1, ENO3, ENPEP, ENPP2, ENPP5, ENPP6, ENPP7, ENTPD5, ENTPD6, EPB41, EPHA1, EPHA10, EPHA2, EPHB1, EPHB4, EPHB6, EPO, EPS8L2, ERAP1, ERAP2, ERBB2, ERBB3, ERBB4, EREG, ERO1B, ERP44, ESAM, ESD, ESM1, ESS2, ETFA, EVA1C, EVL, F11, F11R, F13B, F2, F2R, F3, F5, F7, FABP1, FABP2, FABP4, FABP5, FABP6, FABP9, FADD, FAH, FAIM, FAM171B, FAM234B, FAM3B, FAM3D, FAP, FAS, FASLG, FASN, FBLN1, FBLN5, FBP1, FBP2, FCAR, FCER2, FCGR2A, FCGR2B, FCGR3A, FCGR3B, FCMR, FCN1, FCN2, FCN3, FCRL1, FCRL2, FCRL3, FCRL4, FCRL6, FCRLB, FER, FES, FETUB, FGF2, FGF21, FGF23, FGF5, FGFBP1, FGFR2, FGFR3, FGG, FGL1, FGR, FH, FHIT, FIS1, FJX1, FKBP1B, FKBP2, FKBP4, FKBP5, FLII, FLRT2, FLT3, FLT4, FMOD, FN1, FOLR2, FOXO1, FOXO3, FRZB, FST, FSTL1, FSTL3, FSTL4, FTCD, FTL, FUCA1, FURIN, FUT3, FUT5, FUT8, GAA, GAL, GALNT10, GALNT13, GALNT16, GALNT2, GALNT3, GALNT7, GALP, GAS1, GAS6, GATM, GBP2, GBP4, GCA, GCKR, GCLM, GCNT1, GDF15, GDNF, GFAP, GFER, GFRA1, GFRA2, GFRAL, GFUS, GGH, GGPS1, GGT1, GGT5, GHR, GHRL, GKN2, GLB1, GLCE, GLIPR2, GLO1, GLRX, GLRX2, GLRX3, GLT8D2, GLTPD2, GM2A, GMFG, GMPR, GMPR2, GNLY, GNMT, GNPTG, GOLM1, GOLM2, GP2, GP6, GPA33, GPC1, GPC5, GPCPD1, GPNMB, GPR37, GPX7, GRAP2, GREM1, GRK5, GRN, GSTA1, GSTA3, GSTO1, GSTP1, GSTZ1, GUCA2A, GUK1, GUSB, GZMA, GZMB, GZMH, GZMK, H6PD, HADH, HAGH, HAMP, HAPLN1, HAPLN4, HAVCR1, HAVCR2, HBQ1, HBZ, HCLS1, HDGF, HDGFL3, HDHD3, HEBP1, HEXB, HEXIM1, HEXIM2, HGD, HGF, HGFAC, HHIP, HIBCH, HJV, HK2, HLA-DRA, HLA-E, HMBS, HMOX1, HMOX2, HNMT, HOMER2, HP, HPCAL1, HPGDS, HRG, HS3ST3B1, HS6ST1, HS6ST3, HSD17B14, HSP90B1, HSPA1A, HSPA1B, HSPA1L, HSPG2, HTATIP2, HTN3, HTRA1, HYAL1, HYOU1, IBSP, ICAM1, ICAM3, ICAM4, ICAM5, IDH1, IDI1, IDI2, IDUA, IFI16, IFIT3, IFNGR1, IFNGR2, IFNL1, IFNLR1, IGDCC4, IGF1R, IGF2R, IGFBP1, IGFBP2, IGFBP3, IGFBP4, IGFBP5, IGFBP7, IGFBPL1, IGFLR1, IGLL1, IGLON5, IGSF3, IGSF8, IL10, IL10RA, IL10RB, IL12B, IL12RB1, IL15RA, IL16, IL17B, IL17C, IL17D, IL17RA, IL17RB, IL18, IL18BP, IL18R1, IL18RAP, IL19, IL1R1, IL1R2, IL1RAP, IL1RN, IL20RA, IL22, IL22RA1, IL27RA, IL2RA, IL2RB, IL32, IL33, IL33R, IL34, IL36R, IL4R, IL5RA, IL6R, IL6ST, IL7R, IMPA1, INHBB, INHBC, INPP1, INPP5B, INSL5, IPCEF1, IQGAP2, IRAG1, IRAK4, IRF3, ISG15, ISLR2, ISM1, ISOC1, ITGA11, ITGA2, ITGA6, ITGAM, ITGAV, ITGB2, ITGB5, ITGB6, ITGB7, ITIH1, ITIH2, ITIH3, ITPA, ITPKA, IVD, JUND, KAZALD1, KCNAB2, KDR, KEL, KIAA1549L, KIR2DL3, KIR2DL4, KIR3DS1, KIRREL2, KIT, KITLG, KL, KLB, KLC1, KLK1, KLK10, KLK11, KLK12, KLK13, KLK14, KLK3, KLK4, KLK6, KLK7, KLK8, KLKB1, KLRB1, KLRD1, KNG1, KPNA6, KREMEN1, KRT19, KRT20, KRT5, KYAT3, KYNU, LACTB2, LAG3, LAIR1, LAIR2, LAMA4, LAMC2, LAMP3, LANCL1, LARGE1, LAYN, LBP, LCN1, LCN2, LCP1, LCT, LDHA, LDHB, LDLRAP1, LEAP2, LECT2, LEFTY2, LEPR, LGALS1, LGALS2, LGALS3, LGALS3BP, LGALS4, LGALS8, LGALS9, LGALSL, LGMN, LHB, LIFR, LILRA2, LILRA3, LILRA5, LILRB1, LILRB2, LILRB3, LILRB4, LILRB5, LIPN, LMAN2L, LOXL3, LPCAT2, LPL, LPO, LRIG1, LRP11, LRP12, LRP4, LRPAP1, LRRC15, LRRN1, LRRTM4, LSAMP, LSP1, LTA, LTA4H, LTBP2, LTBP3, LTBR, LTF, LXN, LY6D, LY75, LY9, LY96, LYAR, LYPD3, LYPD8, LYPLAL1, LYVE1, LYZ, LZIC, MAD1L1, MAGI2, MAN1A2, MAN1C1, MAN2B2, MANBA, MANF, MANSC1, MANSC4, MAP1LC3A, MAP4K5, MAPK12, MAPK13, MAPK8, MAPK9, MAPKAPK2, MAPRE1, MAPRE2, MARCO, MARK3, MASP1, MATN2, MATN3, MATN4, MAVS, MAX, MBL2, MCAM, MCEE, MCF2L, MCFD2, MDGA1, MDK, MEGF10, MEGF9, MEP1B, MEPE, MERTK, MET, METAP1, METAP1D, METTL24, MFAP4, MFAP5, MFGE8, MGAT1, MGAT2, MGAT4B, MGLL, MGMT, MGP, MIA, MICA, MICB, MIF, MILR1, MINPP1, MITD1, MLN, MME, MMP1, MMP10, MMP12, MMP13, MMP3, MMP7, MMP8, MMP9, MOB1A, MOG, MPG, MPHOSPH8, MPI, MPO, MPPED2, MPST, MRC1, MRC2, MSMB, MSMP, MSR1, MSRA, MST1, MSTN, MTHFD2, MTHFS, MTHFSD, MTRF1L, MUC13, MUC16, MVD, MVK, MX1, MXRA7, MYBPC1, MYO9B, MYOC, MYOM2, MYORG, MYZAP, NAAA, NADK, NAGK, NAGLU, NAGPA, NANS, NAPG, NAXE, NBL1, NBN, NCAM1, NCAM2, NCAN, NCF2, NCR1, NCS1, NDE1, NDST1, NECTIN2, NECTIN4, NEK7, NELL1, NEO1, NETO1, NFASC, NFATC1, NFKBIE, NID1, NID2, NLGN1, NMB, NME2, NME3, NMNAT1, NMRAL1, NMRK1, NMT2, NNMT, NOG, NOMO1, NPDC1, NPL, NPNT, NPPA, NPPB, NPTX1, NPTX2, NPTXR, NPW, NPY, NQO1, NRP1, NRP2, NRTN, NSFL1C, NT5C3A, NT5C3B, NT5DC3, NT5E, NT5M, NTF3, NTM, NTN1, NTN4, NTNG1, NTRK2, NTRK3, NUB1, NUCB1, NUCB2, NUDT1, NUDT2, NUDT5, OAF, OBP2B, ODAM, OGFR, OGN, OLFM2, OLFML3, OMG, OPTC, OSCAR, OSM, OSMR, OVCA2, OXT, P4HB, PADI2, PADI4, PAEP, PAG1, PAICS, PAM, PAMR1, PAPPA, PARK7, PARP1, PATE4, PBLD, PCBD1, PCBD2, PCDH1, PCDH17, PCDH9, PCNP, PCOLCE, PCSK1, PCSK2, PCSK7, PCSK9, PCYOX1, PDCD1LG2, PDCD5, PDCD6, PDCD6IP, PDE4A, PDGFA, PDGFC, PDGFD, PDGFRA, PDGFRB, PDGFRL, PDHX, PDIA5, PDLIM1, PDLIM4, PDXK, PEAR1, PEBP1, PECR, PENK, PF4V1, PFKFB2, PFKM, PGLYRP1, PGLYRP2, PGLYRP3, PGM1, PGM2, PHPT1, PI3, PIANP, PIGR, PIK3AP1, PIK3IP1, PILRA, PILRB, PIP, PKDCC, PKLR, PKP2, PLA2G10, PLA2G12B, PLA2G15, PLA2G1B, PLA2G2A, PLA2G7, PLA2R1, PLAAT2, PLAT, PLAU, PLAUR, PLCG1, PLCG2, PLEK, PLEKHA1, PLEKHA7, PLG, PLIN3, PLOD2, PLTP, PLXDC1, PLXNA1, PLXNA4, PLXNB2, PLXNC1, PMM2, PMVK, PNKP, PNLIP, PNLIPRP1, PNLIPRP2, PNP, PODXL, POFUT3, POGLUT3, POLI, POLM, PON2, PON3, POR, POSTN, PPA1, PPA2, PPCDC, PPCS, PPIC, PPID, PPIE, PPIH, PPIL1, PPP1R1A, PPT1, PRCP, PRDX1, PRDX3, PRDX5, PRDX6, PRELP, PREP, PRG2, PRKCSH, PROC, PROK1, PROK2, PROS1, PRSS1, PRSS2, PRSS22, PRSS27, PRSS57, PRSS8, PRTFDC1, PRTG, PRTN3, PRXL2A, PSAP, PSAPL1, PSAT1, PSG1, PSG7, PSMB1, PSMB4, PSMD9, PSME1, PSME2, PSMG3, PSRC1, PTEN, PTGDS, PTGES2, PTGFRN, PTGR1, PTGR3, PTH1R, PTHLH, PTK7, PTN, PTPN7, PTPN9, PTPRF, PTPRM, PTPRN2, PTPRS, PTS, PTX3, PVALB, PVR, PXDN, PXN, PZP, QPCT, QSOX2, RAB1A, RAB21, RAB22A, RAB31, RAB6B, RABEPK, RAD1, RAD23B, RARRES1, RARRES2, RASSF2, RBKS, RBP1, RBP2, RBP4, RBP5, RCAN1, RCN1, REG1A, REG1B, REG3A, REG3G, REG4, RELT, REN, RET, RETN, RFESD, RGMA, RGMB, RGS18, RHOC, RIGI, RILP, RIPK2, RNASE1, RNASE2, RNASE3, RNASE4, RNASET2, RNPEP, ROBO1, ROBO2, ROR1, ROR2, RPE, RPL12, RPS6KA1, RRM1, RRM2B, RSPO1, RSPO3, RSPO4, RTBDN, RTN4IP1, RTN4R, RTP4, RWDD1, S100A11, S100A12, S100A14, S100A16, S100A2, S100A4, S100A6, S100A7, SAA1, SAA2, SAMD9L, SAR1A, SARS2, SBDS, SCAMP3, SCARA5, SCARB2, SCARF1, SCARF2, SCG3, SCGB1A1, SCGB3A2, SCGN, SCLY, SCO2, SCRN1, SCUBE3, SDC1, SDC4, SDF2, SDSL, SECTM1, SELE, SELP, SELPLG, SEMA3C, SEMA3E, SEMA3G, SEMA4A, SEMA4C, SEMA4D, SEMA5A, SEMA6B, SEMA7A, SEPSECS, SERPINA1, SERPINA11, SERPINA12, SERPINA4, SERPINA5, SERPINA9, SERPINB1, SERPINB13, SERPINB4, SERPINB5, SERPINB6, SERPINB8, SERPINB9, SERPIND1, SERPINE1, SERPINE2, SERPINF1, SERPINF2, SERPINH1, SESTD1, SETMAR, SEZ6L, SEZ6L2, SF3B4, SFRP1, SFRP4, SFTPA1, SFTPA2, SFTPB, SFTPD, SGK3, SH3BGRL2, SH3BP2, SH3GLB2, SHANK3, SHBG, SHH, SHMT1, SIAE, SIGLEC10, SIGLEC12, SIGLEC5, SIGLEC6, SIGLEC7, SIGLEC9, SIRPA, SIRPB1, SIRPG, SIRT2, SKAP1, SLAMF1, SLAMF6, SLAMF7, SLAMF8, SLC16A1, SLC27A4, SLC39A14, SLC39A5, SLIT2, SLITRK1, SLITRK3, SLITRK5, SLITRK6, SMAD1, SMAP1, SMOC1, SMOC2, SMPD1, SMPDL3A, SNAP29, SNCG, SNUPN, SNX1, SNX8, SNX9, SOD1, SOD2, SOD3, SORCS1, SORCS2, SORD, SORT1, SOST, SPARCL1, SPATA20, SPINK1, SPINK2, SPINK4, SPINK5, SPINK6, SPINK7, SPINT1, SPINT2, SPINT3, SPOCK1, SPOCK2, SPON1, SPON2, SPP1, SPRY2, SRA1, SRGN, SRI, SRL, SSC4D, ST3GAL1, ST6GAL1, ST6GALNAC6, ST8SIA6, STAMBPL1, STARD5, STAT3, STC1, STIM1, STK4, STUB1, STX16, STX7, STX8, SULT1A1, SULT1A3, SULT2A1, SUMF2, SUMO3, SUSD1, SUSD2, SVEP1, SWAP70, SYK, TACSTD2, TAFA5, TAGLN, TAGLN2, TAPBP, TAPBPL, TAX1BP3, TBC1D17, TBC1D23, TBCB, TBCC, TBCE, TCEA2, TCL1A, TCN1, TCN2, TDRKH, TEC, TEK, TEPSIN, TES, TESC, TF, TFF1, TFF2, TFF3, TFPI, TFPI2, TFRC, TGFA, TGFB1, TGFBI, TGFBR3, TGM2, TGM3, TGM4, THBD, THBS2, THBS4, THG1L, THOP1, THPO, THSD1, THY1, THYN1, TIE1, TIGAR, TIGIT, TIMD4, TIMP2, TIMP3, TIMP4, TINAGL1, TIRAP, TJAP1, TLE5, TLL1, TLR3, TMEM132A, TMEM132B, TMEM132D, TMEM190, TMEM9, TMPRSS15, TMPRSS5, TNC, TNFAIP3, TNFAIP6, TNFAIP8, TNFRSF10B, TNFRSF11B, TNFRSF13B, TNFRSF14, TNFRSF17, TNFRSF19, TNFRSF1A, TNFRSF1B, TNFRSF21, TNFRSF6B, TNFRSF8, TNFRSF9, TNFSF10, TNFSF11, TNFSF12, TNFSF13, TNFSF13B, TNFSF14, TNFSF15, TNFSF8, TNR, TNXB, TP53, TP53I3, TPI1, TPM4, TPMT, TPP1, TPPP3, TPSAB1, TPST2, TREM1, TREM2, TREML1, TREML2, TRIL, TRIM21, TRIM3, TRIM5, TRIP10, TSG101, TSPAN1, TSSC4, TST, TSTD1, TTL, TXNDC15, TXNDC5, TXNL4B, TXNRD1, TYMP, TYRO3, UAP1, UBAC1, UBASH3B, UBE2F, UBLCP1, UBXN2B, UCMA, UGDH, ULBP2, ULK3, UMOD, UNC45A, UNC5B, UNC5D, UPP1, UROD, UROS, USP15, USP8, UST, UXS1, VAMP5, VARS1, VASH1, VASN, VAT1, VAV1, VCAM1, VCAN, VEGFA, VEGFC, VIM, VIT, VMO1, VNN2, VOPP1, VPS26A, VSIR, VSTM1, VSTM2L, VTA1, VTCN1, VTI1B, VTN, VWA1, VWC2, VWF, WARS1, WASF1, WASF3, WFDC1, WFDC12, WFDC2, WFDC5, WFIKKN1, WFIKKN2, WIF1, WNT9A, WWOX, WWP2, XCL1, XRCC4, XXYLT1, YES1, YWHAB, ZBTB16, ZG16, ZG16B, ZYX

Column: mmc11.xlsx-Sheet1-Unnamed_1
Caption: Table S10. Colocalization analysis on diabetic proteins win relation to diabetic complications (PH4>0.3), related to Figure 3
Genes (8): ABO, BDH2, GCKR, MANBA, MANSC4, PGM1, PTPN9, SNUPN

Column: mmc5.xlsx-Sheet1-Unnamed_2
Caption: Table S4. Associations of 8 plasma proteins with the risk of type 2 diabetes in the meta-analysis using genetic instruments from two sources, related to Figure 2
Genes (8): AGER, ANGPTL4, ARG1, BOC, GSTA1, HSPA1A, NCAN, SF3B4

Column: mmc9.xlsx-Sheet1-Unnamed_1
Caption: Table S8. Results of two-stage network MR and mediation analyses, related to Figure 2
Genes (17): AGER, ARG1, ASIP, BDH2, BOC, CTRB2, GALNT3, GCKR, HYOU1, MANBA, MICB, MPPED2, MSRA, MYORG, ROBO2, RTBDN, TYRO3

Column: mmc3.xlsx-Sheet1-Unnamed_1
Caption: Table S2. Associations of plasma proteins with the risk of type 2 diabetes in the DIAGRAM consortium, related to Figure 2
Genes (1791): A1BG, A2ML1, A4GNT, AARSD1, ABLIM3, ACAA1, ACADSB, ACADVL, ACAN, ACAP2, ACAT2, ACE, ACOT13, ACOX1, ACP1, ACP5, ACP6, ACVRL1, ACY1, ACYP2, ADA, ADA2, ADAM15, ADAM22, ADAM23, ADAM8, ADAMTS13, ADAMTS15, ADAMTS16, ADAMTS5, ADAMTS8, ADAMTSL1, ADAMTSL2, ADGRB3, ADGRE2, ADGRG1, ADH1A, ADH1B, ADH1C, ADH4, ADH5, ADH6, ADH7, ADI1, ADIPOQ, ADSS1, AFP, AGER, AGR2, AGRN, AGRP, AGT, AGXT, AHCY, AHSG, AIF1, AIF1L, AK1, AKR1A1, AKR1B1, AKR1C4, AKR7A2, AKR7A3, AKT3, ALAD, ALB, ALCAM, ALDH1A1, ALDH3A1, ALDH3B1, ALDOC, ALKBH3, ALPG, ALPP, AMBP, AMIGO2, AMN, AMY2A, AMY2B, ANG, ANGPT1, ANGPT2, ANGPTL1, ANGPTL2, ANGPTL4, ANGPTL7, ANKRD27, ANKRD54, ANPEP, ANTXR2, ANXA1, ANXA11, ANXA2, ANXA3, ANXA4, ANXA5, ANXA7, AOC1, AOC2, AOC3, AP2A2, APBB1IP, APCS, APEX1, APLP2, APMAP, APOA4, APOA5, APOB, APOBEC3G, APOC1, APOC3, APOF, APOH, APOL1, APOL3, APOM, APP, ARB2A, AREG, ARF4, ARFIP1, ARG1, ARHGAP25, ARHGAP45, ARHGEF25, ARL3, ARRB1, ARSA, ARSB, ARSK, ART4, ASAH2, ASGR1, ASIP, ASL, ASPH, ASPN, ASRGL1, ATF6B, ATOX1, ATP5IF1, ATRN, ATXN10, ATXN3, AXIN1, AXL, B3GALT6, B3GLCT, B3GNT2, B3GNT8, B4GALT1, B4GALT2, B4GALT6, B4GAT1, BAG3, BAIAP2, BANK1, BCAM, BCAN, BCR, BDH2, BDNF, BID, BIN1, BIRC2, BLMH, BLVRA, BLVRB, BMP10, BMP6, BMP7, BOC, BPHL, BPIFA2, BPIFB1, BPNT2, BRSK2, BSG, BST1, BST2, BTC, BTD, BTN2A1, BTN3A2, BTNL9, C19orf12, C1QA, C1QC, C1QTNF1, C1QTNF3, C1QTNF5, C1QTNF9, C1R, C1RL, C1S, C1orf198, C2CD2L, C3, C5, C6, C7, C8G, C9, CA1, CA10, CA11, CA12, CA13, CA14, CA2, CA3, CA4, CA5A, CA6, CA8, CA9, CADM1, CADM3, CALB1, CALCA, CALCB, CALCOCO1, CAMKK1, CAMP, CANT1, CAPG, CAPN2, CARHSP1, CASP10, CASP3, CASP8, CASS4, CAT, CBLN1, CBLN4, CC2D1A, CCDC126, CCDC134, CCDC80, CCL11, CCL13, CCL14, CCL16, CCL17, CCL18, CCL19, CCL2, CCL20, CCL21, CCL22, CCL23, CCL24, CCL25, CCL26, CCL27, CCL28, CCL3, CCL3L1, CCL5, CCL7, CCL8, CCM2, CCN1, CCN2, CCN3, CCN4, CCNH, CCS, CCT5, CD109, CD14, CD160, CD163, CD164, CD177, CD1C, CD200, CD200R1, CD207, CD209, CD22, CD244, CD248, CD27, CD274, CD276, CD28, CD300A, CD300C, CD300E, CD300LF, CD300LG, CD302, CD33, CD34, CD38, CD4, CD40, CD46, CD48, CD5, CD55, CD58, CD59, CD5L, CD6, CD63, CD7, CD70, CD72, CD74, CD79B, CD83, CD86, CD8A, CDC27, CDCP1, CDH15, CDH17, CDH2, CDH3, CDH5, CDH6, CDHR1, CDHR2, CDHR5, CDKN1A, CDKN1B, CDNF, CDON, CEACAM1, CEACAM5, CEACAM8, CEBPB, CEL, CELA2A, CEP20, CEP43, CERT1, CES2, CES3, CETN3, CFH, CFHR3, CFHR4, CFHR5, CFI, CFL2, CGREF1, CHAC2, CHAD, CHGA, CHGB, CHI3L1, CHI3L2, CHIT1, CHKB, CHL1, CHMP1A, CHRD, CHST11, CHST12, CHST15, CHST4, CHST9, CIAPIN1, CINP, CKAP4, CLC, CLEC10A, CLEC11A, CLEC12A, CLEC1A, CLEC1B, CLEC4A, CLEC4C, CLEC4D, CLEC4G, CLEC5A, CLEC6A, CLEC7A, CLIC5, CLINT1, CLIP2, CLMP, CLN5, CLPS, CLSTN1, CLSTN2, CLUL1, CMPK1, CNDP1, CNP, CNPY3, CNPY4, CNRIP1, CNTFR, CNTN1, CNTN2, CNTN3, CNTN4, CNTN5, CNTNAP2, COCH, COL10A1, COL18A1, COL1A1, COL2A1, COL3A1, COL4A1, COL6A1, COL6A2, COL6A3, COL9A1, COLEC11, COLEC12, COMP, COMT, CPA1, CPA2, CPA4, CPB1, CPB2, CPE, CPLX1, CPM, CPN2, CPNE1, CPOX, CPPED1, CPQ, CPVL, CPXM1, CPZ, CR2, CRACR2A, CRADD, CRAT, CREB3L4, CREG1, CRELD2, CRH, CRHBP, CRIP2, CRIPTO, CRISP2, CRISPLD2, CRKL, CRLF1, CRNN, CROT, CRTAC1, CRTAM, CRYBB1, CRYGD, CRYZ, CSF1, CSF1R, CSF2RB, CSGALNACT2, CSRP1, CST1, CST2, CST3, CST4, CST5, CST6, CST7, CTRB1, CTRB2, CTRC, CTSB, CTSC, CTSD, CTSF, CTSL, CTSO, CTSS, CTSV, CTSZ, CX3CL1, CXADR, CXCL1, CXCL10, CXCL12, CXCL13, CXCL14, CXCL17, CXCL5, CXCL6, CXCL8, CXCL9, CYB5A, CYB5D2, CYRIB, DAPK2, DAPP1, DARS1, DARS2, DBI, DBNL, DCBLD2, DCLK1, DCTD, DCTPP1, DCXR, DDAH1, DDC, DDOST, DDR1, DDT, DDX19A, DDX19B, DECR1, DEFA5, DFFA, DKK1, DKK3, DKK4, DKKL1, DLD, DLK1, DLK2, DLL1, DLL4, DNAJB1, DNAJB12, DNAJB14, DNAJB4, DNAJB6, DNAJB9, DNAJC10, DNER, DNMBP, DNPH1, DOK2, DPEP1, DPEP2, DPP10, DPP4, DPP6, DPP7, DPT, DPY30, DRAXIN, DSC2, DSCAM, DSG2, DSG3, DSG4, DTD2, DTX3, DUT, DYNLL2, EBAG9, EBI3, ECE1, ECH1, ECHS1, ECI1, ECI2, ECM1, EDAR, EDIL3, EFEMP1, EFNA1, EFNA3, EFNA4, EGF, EGFL7, EGFLAM, EGFR, EGLN1, EIF1AD, ELANE, ELMO1, ELOA, EMILIN3, ENAH, ENG, ENGASE, ENO1, ENO3, ENPEP, ENPP2, ENPP5, ENPP6, ENPP7, ENTPD5, ENTPD6, EPB41, EPHA1, EPHA10, EPHA2, EPHB1, EPHB4, EPHB6, EPO, EPS8L2, ERAP1, ERAP2, ERBB2, ERBB3, EREG, ERO1B, ERP44, ESAM, ESD, ESM1, ESS2, ETFA, EVA1C, F11, F11R, F13B, F2, F2R, F3, F5, F7, FABP1, FABP2, FABP5, FABP6, FABP9, FADD, FAH, FAIM, FAM171A1, FAM171B, FAM234B, FAM3B, FAM3D, FAP, FAS, FASLG, FASN, FBLN5, FBP1, FBP2, FCAR, FCER2, FCGR2A, FCGR2B, FCGR3B, FCMR, FCN1, FCN2, FCRL1, FCRL2, FCRL3, FCRL4, FCRL6, FCRLB, FER, FES, FETUB, FGF2, FGF21, FGF23, FGF5, FGFBP1, FGFBP3, FGFR2, FGFR3, FGG, FGL1, FGR, FH, FHIT, FIS1, FJX1, FKBP1B, FKBP2, FKBP4, FKBP5, FLII, FLRT2, FLT1, FLT3, FLT4, FMOD, FN1, FOLR2, FOXO1, FOXO3, FRZB, FST, FSTL1, FSTL3, FSTL4, FTCD, FTL, FUCA1, FURIN, FUT3, FUT5, FUT8, GAA, GALNT10, GALNT13, GALNT16, GALNT2, GALNT3, GALNT7, GALP, GAS1, GAS6, GATM, GBP2, GCA, GCKR, GCLM, GCNT1, GDF15, GDNF, GFAP, GFER, GFRA1, GFRA2, GFRAL, GGH, GGPS1, GGT1, GGT5, GHR, GHRL, GKN2, GLB1, GLCE, GLIPR2, GLO1, GLRX, GLRX2, GLRX3, GLT8D2, GLTPD2, GM2A, GMFG, GMPR, GMPR2, GNLY, GNMT, GNPTG, GOLM1, GOLM2, GP2, GP6, GPA33, GPC1, GPC5, GPCPD1, GPNMB, GPR37, GPX7, GRAP2, GREM1, GRK5, GRN, GSR, GSTA1, GSTA3, GSTO1, GSTP1, GSTZ1, GUCA2A, GUK1, GUSB, GZMA, GZMB, GZMH, GZMK, H6PD, HADH, HAGH, HAMP, HAPLN1, HAPLN4, HAVCR1, HAVCR2, HBQ1, HBZ, HCLS1, HDGF, HDGFL3, HDHD3, HEBP1, HEXB, HEXIM1, HEXIM2, HGD, HGF, HGFAC, HHIP, HIBCH, HJV, HK2, HLA-DRA, HLA-E, HMBS, HMOX1, HMOX2, HNMT, HOMER2, HP, HPGDS, HS3ST3B1, HS6ST1, HS6ST3, HSD17B14, HSP90B1, HSPA1A, HSPG2, HTATIP2, HTRA1, HYAL1, HYOU1, IBSP, ICAM1, ICAM3, ICAM4, ICAM5, ICOSLG, IDH1, IDI1, IDI2, IDUA, IFI16, IFIT3, IFNAR1, IFNGR1, IFNGR2, IFNL1, IGDCC4, IGF1R, IGF2R, IGFBP1, IGFBP2, IGFBP3, IGFBP4, IGFBP5, IGFBP7, IGFBPL1, IGFLR1, IGLL1, IGLON5, IGSF3, IGSF8, IL10, IL10RA, IL10RB, IL12B, IL12RB1, IL15RA, IL16, IL17C, IL17D, IL17RA, IL17RB, IL18, IL18BP, IL18R1, IL18RAP, IL19, IL1R1, IL1R2, IL1RAP, IL1RN, IL20RA, IL22, IL22RA1, IL27RA, IL2RA, IL2RB, IL32, IL33, IL33R, IL34, IL36R, IL4R, IL5RA, IL6R, IL6ST, IL7R, IMPA1, INHBB, INHBC, INPP1, INSL5, IPCEF1, IQGAP2, IRAG1, IRAK4, IRF3, ISG15, ISLR2, ISM1, ISOC1, ITGA11, ITGA2, ITGA6, ITGAM, ITGAV, ITGB2, ITGB6, ITGB7, ITIH1, ITIH2, ITIH3, ITPA, ITPKA, IVD, JUND, KAZALD1, KCNAB2, KDR, KEL, KIAA1549L, KIR2DL3, KIR3DL1, KIRREL2, KIT, KITLG, KL, KLB, KLC1, KLK1, KLK10, KLK11, KLK12, KLK13, KLK14, KLK3, KLK4, KLK6, KLK7, KLK8, KLKB1, KLRB1, KLRD1, KNG1, KPNA6, KREMEN1, KRT19, KRT20, KRT5, KYAT3, KYNU, LACTB2, LAG3, LAIR2, LAMA4, LAMC2, LAMP3, LANCL1, LARGE1, LAYN, LBP, LCN1, LCN2, LCP1, LCT, LDHA, LDHB, LDLRAP1, LEAP2, LECT2, LEFTY2, LEPR, LGALS1, LGALS2, LGALS3, LGALS3BP, LGALS4, LGALS8, LGALSL, LGMN, LHB, LIFR, LILRA2, LILRA3, LILRA5, LILRB1, LILRB2, LILRB3, LILRB5, LIPN, LMAN2L, LOXL3, LPCAT2, LPL, LPO, LRIG1, LRP11, LRP12, LRP4, LRPAP1, LRRC15, LRRN1, LRRTM4, LSAMP, LSP1, LTA, LTA4H, LTBP2, LTBP3, LTBP4, LTBR, LTF, LXN, LY6D, LY75, LY9, LY96, LYAR, LYPD3, LYPD8, LYPLAL1, LYVE1, LYZ, LZIC, MAD1L1, MAGI2, MAN1A2, MAN1C1, MAN2B2, MANBA, MANF, MANSC1, MANSC4, MAP4K5, MAPK12, MAPK13, MAPK8, MAPK9, MAPKAPK2, MAPRE1, MAPRE2, MARCO, MASP1, MATN2, MATN3, MATN4, MAVS, MAX, MBL2, MCAM, MCEE, MCF2L, MCFD2, MDGA1, MDK, MEGF9, MEP1B, MEPE, MERTK, MET, METAP1, METAP1D, METTL24, MFAP4, MFAP5, MFGE8, MGAT1, MGAT2, MGAT4B, MGLL, MGMT, MGP, MIA, MICB, MIF, MILR1, MITD1, MME, MMP1, MMP10, MMP12, MMP13, MMP19, MMP3, MMP7, MMP8, MMP9, MOB1A, MOG, MPG, MPHOSPH8, MPI, MPO, MPPED2, MPST, MRC1, MRC2, MSLN, MSMB, MSMP, MSR1, MSRA, MST1, MSTN, MTHFD2, MTHFS, MTHFSD, MTRF1L, MUC13, MUC16, MVD, MVK, MX1, MXRA7, MXRA8, MYBPC1, MYDGF, MYOC, MYOM2, MYORG, MYZAP, NAAA, NADK, NAGK, NAGLU, NAGPA, NANS, NAPG, NAXE, NBL1, NBN, NCAM1, NCAM2, NCAN, NCF2, NCR1, NCS1, NDE1, NDST1, NECTIN2, NECTIN4, NEK7, NELL1, NEO1, NETO1, NFASC, NFATC1, NFKBIE, NHEJ1, NID1, NID2, NLGN1, NMB, NME2, NMNAT1, NMRAL1, NMRK1, NMT2, NNMT, NOG, NOTCH1, NOTCH3, NPDC1, NPL, NPNT, NPPA, NPPB, NPTX1, NPTXR, NPW, NPY, NQO1, NRCAM, NRP1, NRP2, NRTN, NSFL1C, NT5C3A, NT5C3B, NT5DC3, NT5E, NTF3, NTM, NTN1, NTN4, NTNG1, NTRK2, NTRK3, NUB1, NUCB1, NUCB2, NUDT1, NUDT2, NUDT5, OAF, OBP2B, ODAM, OGFR, OGN, OLFM2, OLFML3, OMG, OPTC, OSCAR, OSM, OSMR, OVCA2, OXT, P4HB, PADI2, PADI4, PAEP, PAG1, PAICS, PAM, PAMR1, PAPPA, PARK7, PARP1, PATE4, PCBD1, PCBD2, PCDH1, PCDH17, PCNP, PCOLCE, PCSK1, PCSK2, PCSK7, PCSK9, PCYOX1, PDCD1LG2, PDCD5, PDCD6, PDCD6IP, PDGFA, PDGFC, PDGFD, PDGFRA, PDGFRB, PDGFRL, PDHX, PDIA5, PDLIM1, PDLIM4, PDXK, PEAR1, PEBP1, PECR, PENK, PF4V1, PFKFB2, PFKM, PGLYRP1, PGLYRP2, PGLYRP3, PGM1, PGM2, PHPT1, PI3, PIGR, PIK3AP1, PIK3IP1, PILRA, PILRB, PIP, PKDCC, PKLR, PKP2, PLA2G10, PLA2G12B, PLA2G15, PLA2G1B, PLA2G2A, PLA2G7, PLA2R1, PLAAT2, PLAT, PLAU, PLAUR, PLCG1, PLCG2, PLEK, PLEKHA1, PLEKHA7, PLG, PLIN1, PLIN3, PLOD2, PLTP, PLXDC1, PLXNA1, PLXNA4, PLXNB2, PLXNC1, PMM2, PMVK, PNKP, PNLIP, PNLIPRP1, PNLIPRP2, PNP, PODXL, POFUT1, POFUT3, POGLUT3, POLI, POLM, POMC, PON2, PON3, POR, POSTN, PPA1, PPA2, PPCDC, PPCS, PPIC, PPID, PPIE, PPIL1, PPP1R14A, PPP1R1A, PPT1, PRCP, PRDX1, PRDX3, PRDX5, PRDX6, PRELP, PREP, PRG2, PRKCSH, PROC, PROK1, PROK2, PROS1, PRSS2, PRSS22, PRSS27, PRSS57, PRSS8, PRTFDC1, PRTG, PRTN3, PRXL2A, PSAP, PSAPL1, PSAT1, PSMB1, PSMB4, PSMD9, PSME1, PSME2, PSMG3, PSRC1, PTEN, PTGDS, PTGES2, PTGFRN, PTGR1, PTGR3, PTH1R, PTHLH, PTK7, PTN, PTP4A2, PTPN7, PTPN9, PTPRF, PTPRM, PTPRN2, PTPRS, PTS, PTX3, PVALB, PVR, PXN, PZP, QPCT, QSOX2, RAB1A, RAB21, RAB22A, RAB31, RAB6B, RABEPK, RABGAP1L, RAD1, RAD23B, RARRES1, RARRES2, RASSF2, RBKS, RBP1, RBP2, RBP4, RBP5, RCAN1, REG1A, REG1B, REG3A, REG3G, REG4, RELT, REN, RET, RETN, RFESD, RGMA, RGMB, RGS18, RHOC, RIGI, RILP, RIPK2, RNASE1, RNASE2, RNASE3, RNASE4, RNASET2, RNPEP, ROBO1, ROBO2, ROR1, ROR2, RPE, RPL12, RPS6KA1, RRM1, RSPO1, RSPO3, RSPO4, RTBDN, RTN4IP1, RTN4R, RTP4, RWDD1, S100A11, S100A12, S100A14, S100A16, S100A2, S100A4, S100A6, S100A7, SAA1, SAA2, SAMD9L, SAR1A, SARS2, SBDS, SCAMP3, SCARA5, SCARB2, SCARF1, SCARF2, SCG3, SCGB1A1, SCGB3A2, SCGN, SCLY, SCO2, SCRN1, SCUBE3, SDC1, SDC4, SDF2, SDSL, SECTM1, SELE, SELP, SELPLG, SEMA3C, SEMA3E, SEMA3G, SEMA4A, SEMA4D, SEMA7A, SEPSECS, SEPTIN9, SERPINA1, SERPINA11, SERPINA12, SERPINA4, SERPINA5, SERPINA9, SERPINB1, SERPINB13, SERPINB4, SERPINB5, SERPINB8, SERPINB9, SERPIND1, SERPINE1, SERPINE2, SERPINF1, SERPINF2, SERPING1, SERPINH1, SESTD1, SETMAR, SEZ6L, SEZ6L2, SF3B4, SFRP1, SFRP4, SFTPA1, SFTPA2, SFTPB, SFTPD, SGK3, SH3BGRL2, SH3BP2, SH3GLB2, SHANK3, SHBG, SHH, SHMT1, SIAE, SIGLEC10, SIGLEC12, SIGLEC5, SIGLEC6, SIGLEC7, SIGLEC9, SIRPA, SIRPB1, SIRPG, SIRT2, SKAP1, SLAMF1, SLAMF6, SLAMF7, SLAMF8, SLC16A1, SLC39A14, SLC39A5, SLIT2, SLITRK1, SLITRK3, SLITRK5, SLITRK6, SMAD1, SMAP1, SMOC1, SMOC2, SMPD1, SMPDL3A, SNAP29, SNCG, SNUPN, SNX1, SNX8, SNX9, SOD1, SOD2, SOD3, SORCS1, SORCS2, SORD, SORT1, SOST, SPARC, SPARCL1, SPATA20, SPINK1, SPINK2, SPINK4, SPINK6, SPINK7, SPINT1, SPINT2, SPINT3, SPOCK1, SPOCK2, SPON1, SPON2, SPP1, SPRY2, SRA1, SRGN, SRI, SRL, SSC4D, ST3GAL1, ST6GAL1, ST8SIA6, STAMBP, STAMBPL1, STARD5, STAT3, STC1, STIM1, STK4, STUB1, STX16, STX7, STX8, SULT1A1, SULT1A3, SULT2A1, SUMF2, SUMO3, SUSD1, SUSD2, SVEP1, SWAP70, SYK, TACO1, TACSTD2, TAFA5, TAGLN2, TAPBP, TAPBPL, TAX1BP3, TBC1D17, TBC1D23, TBCB, TBCC, TBCE, TCEA2, TCL1A, TCN1, TCN2, TDRKH, TEC, TEK, TEPSIN, TES, TESC, TF, TFF1, TFF2, TFF3, TFPI, TFPI2, TFRC, TGFA, TGFB1, TGFBI, TGM2, TGM3, TGM4, THBD, THBS2, THBS4, THG1L, THOP1, THPO, THSD1, THY1, THYN1, TIE1, TIGAR, TIGIT, TIMD4, TIMP2, TIMP3, TIMP4, TINAGL1, TIRAP, TLE5, TLL1, TLR3, TMEM132A, TMEM132B, TMEM132D, TMEM190, TMEM9, TMPRSS15, TMPRSS5, TNC, TNF, TNFAIP3, TNFAIP6, TNFAIP8, TNFRSF10A, TNFRSF10B, TNFRSF11A, TNFRSF13B, TNFRSF14, TNFRSF17, TNFRSF19, TNFRSF1A, TNFRSF1B, TNFRSF21, TNFRSF6B, TNFRSF8, TNFRSF9, TNFSF10, TNFSF11, TNFSF12, TNFSF13, TNFSF13B, TNFSF14, TNFSF15, TNFSF8, TNR, TNXB, TP53, TP53I3, TPI1, TPM4, TPMT, TPP1, TPPP3, TPSAB1, TPST2, TREM1, TREM2, TREML1, TREML2, TRIL, TRIM21, TRIM3, TRIM5, TRIP10, TSG101, TSPAN1, TSSC4, TST, TSTD1, TTL, TWSG1, TXNDC15, TXNDC5, TXNL4B, TXNRD1, TYMP, TYRO3, UAP1, UBAC1, UBASH3B, UBE2F, UBLCP1, UBXN2B, UCMA, UGDH, ULK3, UMOD, UNC45A, UNC5B, UNC5D, UPP1, UROD, UROS, USP15, USP8, UST, VASH1, VASN, VAT1, VAV1, VCAN, VEGFA, VEGFC, VIM, VIT, VMO1, VNN2, VOPP1, VPS26A, VSIR, VSTM1, VSTM2L, VTA1, VTCN1, VTN, VWA1, VWC2, VWF, WARS1, WASF1, WASF3, WFDC1, WFDC2, WFDC5, WFIKKN1, WFIKKN2, WIF1, WWOX, WWP2, XCL1, XPNPEP1, XRCC4, XXYLT1, YES1, YWHAB, ZBTB16, ZG16, ZG16B, ZYX

Column: mmc8.xlsx-Sheet1-Table_S7_Reverse_associations_of_genetic_liability_to_type_2_diabetes_with_identified_proteins
Caption: Table S7. Reverse associations of genetic liability to type 2 diabetes with identified proteins, related to Figure 2
Genes (44): ABO, ACE, AGER, ANGPTL4, ARG1, ASIP, BDH2, BOC, CTRB2, DDR1, DLK1, ERO1B, GALNT3, GCKR, GSTA1, HHIP, HIBCH, HP, HSPA1A, HSPA1B, INHBB, MANBA, MANSC4, MAPK8, MICB, MPPED2, MSRA, MYORG, NCAN, PCSK7, PGM1, PLEKHA1, PTPN9, RAB1A, ROBO2, SEMG2, SF3B4, SHBG, SNUPN, TBCE, THG1L, TIGAR, TP53, TYRO3
